Paper: PMC3410884 (part 2 of 2)
Source: Rummagene, which extracts columns of genes from supplementary tables. Genes are given as human symbols even where the study used another organism, and not in the table's order.

Column: ppat.1002861.s001.xls-Infected_vs_Mock_48h-SYMBOL
Caption: List of genes differentially expressed in all comparisons.(XLS)  Click here for additional data file
Genes (223): ACTA2, ADPRH, AEN, AFDN, AK5, AMN1, AOAH, APBA2, APOBEC3H, APOD, APOLD1, AQP3, AREG, ARHGAP10, ATF3, ATP8B4, B4GALT5, BBS2, BCAT1, BCL2A1, BCL6, BTG2, CABLES1, CD27, CD38, CD70, CD80, CDKN1A, CDYL2, CHN2, CIITA, CLC, CLDN12, CLIC5, CLIC6, CMBL, CNKSR2, CRIM1, CSF2, CSRNP1, CTLA4, CTNNA1, CTSL, CXCL10, CYP1B1, DACT1, DCUN1D3, DDIT4, DNAJB5, DOCK3, DOCK5, DSE, DUSP10, DUSP2, DUSP4, DUSP5, EDA2R, EEIG1, EGR1, EGR2, EGR3, ELL2, ENTPD1, EPAS1, EPHX2, EXPH5, F2R, F5, FAM117B, FASLG, FDXR, FGFR1, FLT1, FOS, FOSL2, FZD6, G0S2, GADD45A, GALM, GBP6, GCNT4, GINS4, GJB2, GJB6, GNG4, GPR171, GPR19, GPR84, GPRASP1, GSDME, GSTA4, GZMB, HAVCR2, HBEGF, HLA-DRA, HOMER2, HSPA2, ICAM1, IER3, IFIT2, IFNG, IGF1R, IL10, IL12RB2, IL13, IL17A, IL17F, IL18RAP, IL1A, IL21, IL22, IL23R, IQGAP3, IRF4, IRF8, ITGA6, JAZF1, JUN, KLF3, LACC1, LDLRAP1, LRATD2, LTA, LY9, MAL, MCOLN2, MCTP2, MDM2, MICAL2, MPP7, MT1A, MTSS1, MYOF, NCALD, NCEH1, NCS1, NEDD9, NELL2, NOG, NR4A1, NR4A2, NR4A3, NTRK2, P2RY14, P4HA2, PDE4A, PHLDA1, PIK3AP1, PIK3IP1, PLAUR, PLCG2, PLCL1, PMAIP1, PRDM1, PRG4, PTGER4, PTGFRN, PTPN14, RAB31, RAB38, RALGPS2, RASA3, RASGRP2, RBKS, RBM47, RDH10, RESF1, RGS16, RHOC, RNF19B, RPL39L, RSAD2, RUNX2, SARAF, SEPTIN11, SESN3, SETBP1, SH3YL1, SHISA2, SLC25A37, SLC26A4, SLC27A2, SLC41A2, SNX33, SNX9, SPRED2, SPRY1, SQLE, ST6GALNAC2, STARD4, STRIP2, TCF7, TCP11L2, TENT5C, TJP2, TLCD1, TLCD3A, TMEM204, TMEM45B, TMPRSS3, TNF, TNFRSF10B, TNFRSF11A, TNFRSF18, TNFRSF4, TNFRSF9, TNFSF4, TP53I3, TPRG1, TRIB1, TSHZ2, TSKU, TTC12, ULBP1, VDR, VSIG1, WARS1, ZBED2, ZBTB14, ZDHHC14, ZEB2, ZMAT3, ZNF282

Column: ppat.1002861.s001.xls-Infected_vs_Mock_72h-SYMBOL
Caption: List of genes differentially expressed in all comparisons.(XLS)  Click here for additional data file
Genes (171): ACTA2, ADAP1, ADPRH, AEN, AFDN, AIF1, AK5, AOAH, APOBEC3H, APOD, AQP3, AREG, ARHGAP10, ARHGAP32, ARID5A, ATF3, B4GALT5, BBS2, BCL2L11, BCL6, BHLHE40, BIRC3, CCL1, CCL20, CD27, CD38, CD70, CD80, CDKN1A, CDYL2, CLC, CMBL, CNKSR2, CSF1, CSF2, CSRNP1, CTLA4, CTNNA1, CTSL, CXCL10, CXCR3, CYP1B1, CYSTM1, DACT1, DCUN1D3, DDIT4, DOCK3, DOCK5, DSE, DUSP10, DUSP4, DUSP5, EDA2R, EEIG1, EGFL6, EGR1, EGR2, EGR3, ENTPD1, EPAS1, F2R, F5, FAM117B, FASLG, FDXR, FLT1, FOSL2, GADD45A, GCNT4, GJB2, GJB6, GNG4, GPR171, GPR84, GSDME, GSTA4, GZMB, HAVCR1, HBEGF, HLA-DRA, HSPA2, HSPB1, IER3, IFI44L, IFIT2, IGF1R, IGFLR1, IL12RB2, IL13, IL17A, IL17F, IL18RAP, IL1A, IL21, IRF4, IRF8, JAZF1, JUN, LACC1, LDLRAP1, LTA, LY9, MAP3K8, MB21D2, MDM2, MPZL2, MTCL3, MVB12B, MYOF, NCEH1, NCKAP1, NEDD9, NOG, NR4A1, NR4A2, NR4A3, NTRK2, P2RY14, PDE4A, PFN2, PHLDA1, PHLDA3, PIK3AP1, PLAUR, PMAIP1, PRDM1, PTGER4, PTPN14, RASA3, RASGRP2, RBKS, RBM47, RDH10, RGS1, RGS16, RHOC, RNF19A, RNF19B, RPL39L, RSAD2, SATB1, SDC4, SECTM1, SH3YL1, SIRT7, SNX9, SPON1, STARD4, STRIP2, TCF7, TENT5C, TMEM120A, TMEM200A, TMEM204, TMPRSS3, TNFAIP3, TNFRSF10B, TNFRSF18, TNFRSF4, TNFRSF9, TNFSF4, TRAF4, TRIB1, TRIB2, ULBP1, VDR, VSIG1, WARS1, ZBED2, ZMAT3, ZNF79

Column: ppat.1002861.s001.xls-Infected_vs_Mock_-_aggregate-SYMBOL
Caption: List of genes differentially expressed in all comparisons.(XLS)  Click here for additional data file
Genes (263): ABCG2, ABRAXAS1, ACTA2, ADPRH, AEN, AFDN, AHI1, AIM2, AK5, AMN1, AMY2B, AOAH, APBA2, APOBEC3H, APOD, APOLD1, AREG, ARHGAP10, ARHGAP12, ARHGEF12, ARRDC3, ATF3, ATM, ATP8B4, B4GALT5, BBS2, BCL6, BTG2, C3AR1, CABLES1, CCL1, CCL20, CD109, CD27, CD274, CD38, CD69, CD70, CD80, CDKN1A, CDYL2, CFH, CIITA, CLC, CLDN12, CMBL, CNKSR2, CRIM1, CSF2, CTH, CTLA4, CTNNA1, CTSL, CXCL10, CXCL11, CXCL8, CYP1B1, CYSTM1, DACT1, DCUN1D3, DDIT4, DPEP2, DSE, DUSP10, DUSP2, DUSP4, DUSP5, EBI3, EDA2R, EEIG1, EGFL6, EGR1, EGR2, EGR3, ELL2, ENTPD1, EPAS1, F2R, F5, FAM117B, FAM13A, FASLG, FGFBP2, FLT1, FOS, FOSB, FOSL2, FSCN1, FZD6, G0S2, GADD45A, GBP6, GCNT4, GJB2, GJB6, GNG4, GPR171, GPR19, GPR84, GPRASP1, GSDME, GSTA4, GZMA, GZMB, HAVCR2, HBB, HBD, HBEGF, HCAR1, HERC5, HILPDA, HLA-DPA1, HLA-DRA, ICAM1, IER3, IFIT2, IFIT3, IFNG, IFNL1, IFT38, IGF1R, IGK, IL10, IL12RB2, IL13, IL17A, IL17F, IL18R1, IL18RAP, IL1A, IL21, IL22, IL23R, IL4, IL9, IRF4, IRF8, ITGA2, ITGA6, JAZF1, JUN, KLHL24, LACC1, LAMP3, LDLRAP1, LIMA1, LTA, LY9, MAL, MB21D2, MCOLN2, MCTP2, MDM2, MICAL2, MPP7, MSC, MTCL3, MYOF, NCALD, NCEH1, NCKAP1, NCS1, NECTIN3, NEDD9, NELL2, NFIL3, NOG, NOL4L, NR1D2, NR4A1, NR4A2, NR4A3, NTRK2, OASL, P2RY14, P4HA2, PCSK5, PDCD4, PDE4A, PEA15, PECAM1, PHLDA1, PIK3AP1, PIK3IP1, PLAUR, PLCL1, PLXDC1, PMAIP1, PPFIBP1, PRDM1, PRMT2, PTGER4, PTGS2, PTPN14, RAB27B, RAB31, RALGPS2, RASA3, RASGEF1B, RASGRP2, RBKS, RBM47, RDH10, RDX, RESF1, RGS1, RGS16, RHEBL1, RHOC, RNASE2, RNF19B, RPL39L, RSAD2, RUNX2, SAMD3, SDC4, SEC62, SECTM1, SEPTIN11, SESN3, SETBP1, SH3YL1, SLC25A37, SLC26A4, SLC27A2, SLC31A2, SLC41A2, SNX9, SPRY1, STRIP2, SULT1B1, TAS2R4, TCF7, TCP11L2, TENT5C, TIGAR, TLCD1, TMEM204, TMEM45B, TMPRSS3, TNF, TNFRSF10B, TNFRSF11A, TNFRSF18, TNFRSF4, TNFRSF9, TNFSF4, TPRG1, TRIB1, TSHZ2, TSKU, TTC12, UBL3, ULBP1, VDR, VSIG1, WARS1, XCL1, ZBED2, ZBTB14, ZEB2, ZMAT1, ZMAT3

Column: ppat.1002861.s001.xls-Infected_vs_Bystander_24h-SYMBOL
Caption: List of genes differentially expressed in all comparisons.(XLS)  Click here for additional data file
Genes (457): ABCD2, ABCG2, ABRAXAS1, ABTB3, ACTA2, ADA2, ADAM19, ADCY3, ADD3, ADGRG1, ADGRG5, ADPRH, ADPRM, AFDN, AIM2, AK5, AKR1E2, AKTIP, ALG14, ALPK1, AMN1, AMY2B, AOAH, APBA2, APOBEC3H, APOL3, APOLD1, ARHGAP10, ARHGAP12, ARHGAP32, ARHGEF12, ARRDC3, ATF3, ATM, ATP1B3, ATP8B4, AXIN2, B4GALT2, B4GALT5, BBS2, BCL11B, BEX2, BIRC5, BRWD1, BTG1, BTN3A1, BTN3A2, BTN3A3, C12orf76, C9orf72, CAVIN3, CCL20, CCL22, CD109, CD27, CD70, CD80, CD83, CD84, CDC14A, CDC25A, CDC25C, CDKN1A, CENPA, CEP68, CHD2, CHD6, CHMP7, CIITA, CLC, CLIC5, CLK4, CLYBL, CMSS1, CNKSR2, CNOT6L, COQ10A, COX20, CRBN, CREBRF, CRIM1, CSF2, CTLA4, CTNNA1, CTSL, CUBN, CUTC, CXCL10, CXCL8, CYP1B1, DACT1, DCAF5, DCLRE1B, DDIT4, DEPDC1, DHCR24, DNAH14, DOCK11, DPEP2, DPYD, DSE, DUSP10, DUSP2, DUSP4, DUSP5, DUSP6, E2F7, EBI3, EDA2R, EEIG1, EGR1, EGR2, EGR3, ELAPOR2, ELL2, EMP1, EPAS1, EPC1, EPHA4, EPHX2, ERCC6L2, ERP27, EXPH5, EZH1, F2R, F5, FAAH2, FAH, FAM117B, FAM13A, FAM43A, FASLG, FHIT, FLT1, FOS, FOSB, FOSL1, FOSL2, FOXB1, FRAT1, FRY, FSCN1, FURIN, FYB1, FZD6, GALNT12, GBP3, GBP5, GBP6, GCC2, GCNT1, GCNT4, GIMAP1, GIMAP4, GIMAP7, GJB2, GJB6, GNG4, GPA33, GPR155, GPR55, GPRASP1, GRAMD1B, GRAP, GSDMB, GSDME, GZMB, H3-3B, HAVCR2, HBEGF, HBP1, HELB, HERC1, HIVEP3, HLA-DPA1, HLA-DQA2, HLA-DRA, HOMER2, ICAM1, IER3, IFNG, IFT38, IGBP1, IGF1R, IGK, IL10, IL12RB2, IL13, IL17A, IL17F, IL17RB, IL18RAP, IL1A, IL1R1, IL1R2, IL21, IL22, IL23R, IL3, IL4, IL4R, IL5, IL6ST, IL9, ILDR2, ING4, IQGAP3, IRF4, ISG20, ITGA2, ITGA6, JUN, KAT6B, KCNRG, KLF3, KLHDC1, KLHDC2, KLHL24, KLRB1, KMT5B, KPNA5, L3HYPDH, L3MBTL3, LDLRAP1, LEPROTL1, LGALS1, LHFPL6, LIF, LIMA1, LINS1, LIPT1, LMNA, LMO7, LRATD2, LRP12, LTA, LY9, MAL, MAOA, MAP3K7CL, MARCHF8, MCOLN2, MDM2, METRNL, MFSD2A, MGAT4A, MICAL2, MKRN1, MORC3, MPP7, MRTO4, MSC, MT1A, MTCL3, MYB, MYOF, N4BP2L1, N4BP2L2, NAA16, NABP2, NAMPT, NAP1L2, NCEH1, NCS1, NEDD9, NELL2, NETO2, NOG, NR1D2, NR3C2, NR4A2, NR4A3, NRIP1, NT5DC2, NTRK2, NUDT4, ODC1, ORC1, P4HA2, PAN2, PARP11, PCED1B, PCF11, PCMTD1, PCMTD2, PCSK5, PDCD4, PDE3B, PDE4A, PDE7A, PDK1, PEA15, PECAM1, PERP, PHF1, PHLDA1, PIK3IP1, PLAAT4, PLAC8, PLAG1, PLCL1, PLEKHA1, PLEKHB1, PLOD1, PLXDC1, POLD2, POLI, POP1, POP7, PPARG, PPIL1, PRDM1, PRG4, PRMT2, PTGER4, PTGS2, PXDC1, QTMAN, RAB27B, RAB30, RALGAPA2, RALGPS2, RASA3, RASA4, RASGRF2, RASGRP2, RASGRP4, RBM47, RCAN2, RDH10, RDX, RESF1, RGS16, RIMKLB, RIPOR2, RPL39L, RRAGB, RUNX2, SAMD12, SARAF, SCML1, SCML4, SDC4, SEC62, SEMA7A, SEPTIN11, SERINC5, SESN3, SETBP1, SGK3, SH3YL1, SLC26A11, SLC26A4, SLC27A2, SLC29A1, SLC31A2, SLC37A3, SLC38A5, SLC39A14, SLC40A1, SLC43A3, SLC75A1, SMDT1, SNRPN, SNX9, SORL1, SPIRE1, SPON1, SPRED2, SRM, SRSF5, ST8SIA1, STN1, STRIP2, STX11, SULT1B1, SYNE2, SYNJ2BP, TAS2R3, TAS2R4, TAS2R5, TASOR, TCEA3, TCEANC, TCF7, TCP11L2, TESPA1, TFRC, THRA, TLCD1, TMEM140, TMEM204, TMEM45B, TMEM63A, TNF, TNFRSF11A, TNFRSF13C, TNFRSF18, TNFRSF4, TNFRSF8, TNFRSF9, TNFSF13B, TNFSF4, TPRG1, TRIB1, TRIM22, TRMT2B, TSHZ2, TSKU, TTC12, TTC3, TTC39B, TUBG1, TXK, TXNIP, UBL3, UCK2, USP6NL, VARS1, VDR, VNN2, VSIG1, WIPI1, XRCC2, YPEL2, YPEL3, ZBED2, ZBED5, ZBTB14, ZBTB20, ZBTB32, ZC3H6, ZCCHC14, ZEB2, ZMAT1, ZMYM3, ZNF14, ZNF25, ZNF282, ZNF302, ZNF32, ZNF347, ZNF493, ZNF529, ZNF548, ZNF550, ZNF555, ZNF565, ZNF566, ZNF577, ZNF585B, ZNF605, ZNF627, ZNF649, ZNF671, ZNF706, ZNF83

Column: ppat.1002861.s001.xls-Infected_vs_Bystander_48h-SYMBOL
Caption: List of genes differentially expressed in all comparisons.(XLS)  Click here for additional data file
Genes (345): ABCG2, ABRAXAS1, ACOT9, ACTA2, ADAM19, ADAP1, ADGRG1, ADGRG5, ADPRH, ADPRM, AEN, AFDN, AIM2, AK5, ALG14, AMN1, AMY2B, AOAH, AP4S1, APBA2, APOBEC3H, APOD, APOLD1, ARHGAP10, ARHGAP12, ARHGAP18, ARHGEF12, ARRDC3, ATF3, ATP8B4, B4GALT5, BATF3, BBS2, BCAT1, BCL11B, BCL2L11, BHLHE40, BTG2, BTN3A2, CAMK1, CCL20, CD109, CD27, CD38, CD68, CD70, CD80, CD9, CDC25C, CDKN1A, CDYL2, CHMP7, CHN2, CIITA, CLC, CLDN12, CLIC5, CMBL, CNKSR2, COX20, CRBN, CRIM1, CSF1, CSF2, CSRNP1, CTLA4, CTNNA1, CTSL, CXCL10, CXCR6, CYP1B1, DACT1, DCUN1D3, DDIT4, DIPK1A, DNAJB5, DOCK5, DPEP2, DSE, DUSP10, DUSP2, DUSP4, DUSP5, DUSP6, E2F7, EBI3, EDA2R, EDAR, EEIG1, EGFL6, EGR1, EGR2, EGR3, ELL2, ENTPD1, EPAS1, EPB41, EPHA1, EPHA4, EPHX2, EXPH5, F2R, F5, FAAH2, FAHD2A, FAM117B, FAM43A, FASLG, FDXR, FGFR1, FLT1, FOS, FOSB, FOSL2, FRY, FURIN, FZD6, G0S2, GADD45A, GALM, GBP6, GCNT4, GINS4, GJB2, GJB6, GLDC, GNG4, GPA33, GPR155, GPR171, GPR19, GPRASP1, GRAMD1B, GSDMB, GSDME, GSTA4, GZMA, GZMB, HAVCR2, HBD, HBEGF, HCAR1, HILPDA, HLA-DPA1, HLA-DPB1, HLA-DRA, HOMER2, HROB, HSPA2, ICAM1, IER3, IFNG, IFT38, IGF1R, IGIP, IL10, IL12RB2, IL13, IL17A, IL17F, IL18RAP, IL1A, IL21, IL22, IL2RA, IL4, IL9, IQGAP3, IRF4, IRF8, ITFG2, ITGA1, ITGA2, ITGA6, ITM2C, JAM2, JAZF1, JUN, KLF3, KLHL24, KPNA5, L3HYPDH, LACC1, LDLRAP1, LEPROTL1, LGALSL, LIMA1, LINS1, LMNA, LRATD2, LTA, LY9, MAL, MAOA, MAP3K8, MCOLN2, MCTP2, MDM2, METRNL, MICAL2, MKRN1, MPP7, MPZL2, MPZL3, MSC, MT1A, MTCL3, MYOF, NAMPT, NCALD, NCEH1, NCS1, NEDD9, NELL2, NFIL3, NOG, NR1D2, NR3C2, NR4A1, NR4A2, NR4A3, NTRK2, OR2L8, P4HA2, PCF11, PCSK5, PDE4A, PEA15, PERP, PFN2, PHLDA1, PIK3AP1, PIK3IP1, PLAUR, PLCG2, PLCL1, PLEKHB1, PMAIP1, PPARG, PRDM1, PRG4, PRMT2, PTGER4, PTGFRN, PTGS2, PTPN14, RAB38, RALGPS2, RASA3, RASA4, RASGRP2, RBKS, RBM47, RDH10, RDX, RESF1, RETREG1, RGS16, RHEBL1, RHOC, RIPOR2, RNF19A, RNF19B, RPL39L, RUNX2, SARAF, SCML4, SCPEP1, SDC4, SEMA4A, SEPTIN11, SEPTIN3, SERINC5, SESN3, SETBP1, SH3YL1, SHISA2, SLC25A37, SLC26A11, SLC26A4, SLC27A2, SLC31A2, SLC37A3, SLC40A1, SLC41A2, SLC9A7, SNX33, SNX9, SORL1, SPIRE1, SPON1, SPRED2, SPRY1, SQLE, ST8SIA4, STRIP2, SYNE2, TAS2R3, TAS2R4, TBX21, TCF7, TCP11L2, TENT5C, TIGAR, TJP2, TLCD1, TLCD3A, TLR6, TMEM204, TMEM45B, TMEM63A, TMPRSS3, TNF, TNFRSF10B, TNFRSF11A, TNFRSF18, TNFRSF4, TNFRSF9, TNFSF4, TP53I3, TPRG1, TRIAP1, TRIB1, TRIP10, TSHZ2, TSKU, TST, TTC12, UCK2, USP6NL, VDR, VLDLR, VSIG1, WIPI1, XRCC2, ZBED2, ZBTB14, ZBTB20, ZDHHC14, ZEB2, ZMAT1, ZMAT3, ZNF14, ZNF282, ZNF79

Column: ppat.1002861.s001.xls-Infected_vs_Bystander_72h-SYMBOL
Caption: List of genes differentially expressed in all comparisons.(XLS)  Click here for additional data file
Genes (311): ABRAXAS1, ACOT9, ACTA2, ADAM19, ADAP1, ADGRG1, ADGRG5, ADPRH, ADPRM, AFDN, AHI1, AK5, AKR1E2, AMN1, AOAH, APBA2, APOBEC3H, APOD, APOLD1, ARHGAP10, ARHGAP32, ARHGEF12, ARID5A, ATF3, B4GALT5, BBS2, BCL2L1, BCL2L11, BHLHE40, C11orf24, CAMK1, CCL1, CCL20, CCL5, CD109, CD200, CD38, CD68, CD70, CD80, CD84, CD9, CDKN1A, CDYL2, CHMP7, CIITA, CLC, CLIC5, CNKSR2, COX20, CRIM1, CSF1, CSF2, CSRNP1, CTLA4, CTNNA1, CTSH, CTSL, CXCR6, CYP1B1, CYSTM1, DACT1, DCUN1D3, DDIT4, DOCK5, DPEP2, DSE, DTWD2, DUSP10, DUSP2, DUSP4, DUSP5, DUSP6, EBI3, EDA2R, EDARADD, EGFL6, EGR1, EGR2, EGR3, ELAPOR2, ELL2, ENTPD1, EPAS1, EPB41, EPHA4, EPHX2, EXPH5, F2R, F5, FAM117B, FAM43A, FASLG, FDXR, FGFR1, FOS, FOSB, FOSL2, FURIN, FZD6, G0S2, GADD45A, GADD45G, GALNT12, GBP6, GCNT4, GIMAP7, GJB2, GJB6, GK, GNA15, GNG4, GPA33, GPR19, GPR84, GPRASP1, GRAMD1B, GSDMB, GSDME, GSTA4, GZMA, GZMB, HAVCR2, HBB, HBD, HBEGF, HLA-DPA1, HLA-DRA, HOMER2, HOOK1, HRH2, HSPA2, HSPB1, ICAM1, IER3, IFNG, IFT38, IGF1R, IGFLR1, IL10, IL12RB2, IL13, IL17A, IL17F, IL18RAP, IL1A, IL21, IL22, IL2RA, IL3, IQGAP3, IRF4, IRF5, IRF8, ITGA1, ITGA6, JAZF1, JUN, KLF3, LACC1, LDLRAP1, LEPROTL1, LGALS1, LGMN, LIMA1, LMNA, LTA, LY9, MAL, MAP3K8, MDM2, MICAL2, MKRN1, MPP7, MPZL2, MPZL3, MSC, MT1A, MTCL3, MYOF, NAP1L3, NCALD, NCEH1, NCS1, NEDD9, NELL2, NFE2L3, NFIL3, NIBAN1, NINJ1, NOG, NR3C2, NR4A1, NR4A2, NR4A3, NTRK2, OSBPL3, OTUB2, P2RX5, P4HA2, PCSK5, PDE4A, PEA15, PERP, PFKFB3, PFN2, PHLDA1, PHLDA3, PIK3AP1, PIK3IP1, PLAG1, PLAUR, PLCG2, PLCL1, PLEKHB1, PMAIP1, PPARG, PRDM1, PRG2, PRG4, PRMT2, PTGER4, PTGS2, PTPN14, RAB11FIP1, RAB38, RALGPS2, RASA3, RASGRP2, RBKS, RBM47, RCAN2, RDH10, RGS16, RGS9, RHEBL1, RHOC, RIPOR2, RNASE2, RNF19A, RNF19B, RPL39L, RUNX2, SCML4, SCPEP1, SDC4, SEC62, SECTM1, SEMA4A, SEPTIN11, SESN3, SETBP1, SH2D2A, SH3YL1, SIRT7, SLC25A37, SLC26A4, SLC27A2, SLC31A2, SLC40A1, SLC41A2, SNX9, SPON1, SPRED2, SPRY1, STARD4, STRIP2, STX11, SYTL2, TCEANC, TCF7, TCP11L2, TENT5C, THBS1, THNSL1, TIMP1, TLCD3A, TMEM200A, TMEM45B, TMPRSS3, TNF, TNFRSF10B, TNFRSF11A, TNFRSF18, TNFRSF4, TNFRSF9, TNFSF4, TPRG1, TRAF4, TRIAP1, TRIB1, TRIP10, TSHZ2, TSKU, TTC12, ULBP1, USP6NL, VDR, VLDLR, VSIG1, WIPI1, XCL1, ZBED2, ZBTB14, ZDHHC14, ZEB2, ZMAT1, ZMAT3, ZNF282, ZNF565, ZNF79

Column: ppat.1002861.s001.xls-Infected_vs_Bystander_-_aggrega-SYMBOL
Caption: List of genes differentially expressed in all comparisons.(XLS)  Click here for additional data file
Genes (416): ABCD2, ABCG2, ABRAXAS1, ACOT9, ACTA2, ADAM19, ADAP1, ADGRG1, ADGRG5, ADPRH, ADPRM, AFDN, AHI1, AIM2, AK5, AKR1E2, ALPK1, AMN1, AMY2B, AOAH, APBA2, APOBEC3H, APOD, APOLD1, AREG, ARHGAP10, ARHGAP12, ARHGAP32, ARHGEF12, ARRDC3, ATF3, ATM, ATP8A1, ATP8B4, B4GALT5, BBS2, BCAP29, BCL11B, BHLHE40, BMAL2, BRWD1, BTN3A2, BTN3A3, C3AR1, C9orf72, CABLES1, CAMK1, CCL1, CCL20, CCR1, CCR2, CD109, CD200, CD27, CD68, CD69, CD70, CD80, CD84, CDC25C, CDKN1A, CDYL2, CHD2, CHMP7, CIITA, CLC, CLDN12, CLEC2B, CLIC5, CNKSR2, COX20, CRBN, CREBRF, CRIM1, CSF1, CSF2, CSRNP1, CTH, CTLA4, CTNNA1, CTSH, CTSL, CXCL10, CXCL11, CXCL8, CXCR6, CYP1B1, CYSTM1, DACT1, DCUN1D3, DDIAS, DDIT4, DENND11, DEPDC1, DIAPH3, DIPK1A, DNAH14, DPEP2, DSE, DUSP10, DUSP2, DUSP4, DUSP5, DUSP6, E2F7, EBI3, ECT2, EDA2R, EEIG1, EGFL6, EGR1, EGR2, EGR3, ELAPOR2, ELL2, EMP1, ENTPD1, EPAS1, EPB41, EPHA4, EPHX2, ERCC6L2, EXPH5, EZH1, F2R, F5, FAAH2, FAM117B, FAM13A, FAM43A, FASLG, FGFR1, FLT1, FOS, FOSB, FOSL2, FSCN1, FTH1, FURIN, FZD6, G0S2, GADD45A, GALM, GBP6, GCNT4, GIMAP7, GJB2, GJB6, GNA15, GNG4, GPA33, GPR155, GPR19, GPRASP1, GRAMD1B, GSDMB, GSDME, GSTA4, GZMA, GZMB, H3-3B, HAVCR2, HBB, HBD, HBEGF, HCAR1, HILPDA, HLA-DPA1, HLA-DRA, HOMER2, HRH2, HROB, HSPA2, ICAM1, IER3, IFIT2, IFNG, IFNL1, IFT38, IGF1R, IGK, IL10, IL12RB2, IL13, IL17A, IL17F, IL17RB, IL18RAP, IL1A, IL21, IL22, IL23R, IL3, IL4, IL5, IL9, IQGAP3, IRF4, IRF8, ISG20, ITGA1, ITGA2, ITGA6, JAZF1, JUN, KLF3, KLHDC1, KLHL24, KPNA5, L3MBTL3, LACC1, LAG3, LDLRAP1, LEPROTL1, LGALS1, LIF, LIMA1, LINS1, LMNA, LRATD2, LRP12, LTA, LUC7L3, LY9, MAL, MAOA, MB21D2, MBTD1, MCOLN2, MCTP2, MDM2, METRNL, METTL25, MGAT4A, MICAL2, MKRN1, MORC3, MPP7, MSC, MT1A, MTCL3, MX2, MYB, MYOF, NAMPT, NAP1L3, NCALD, NCEH1, NCS1, NECTIN3, NEDD9, NELL2, NFIL3, NOG, NOL4L, NR1D2, NR3C2, NR4A1, NR4A2, NR4A3, NRN1, NTRK2, OASL, OR2L8, P2RY14, P4HA2, PARP11, PCF11, PCMTD1, PCMTD2, PCSK5, PDCD4, PDE4A, PDK1, PEA15, PECAM1, PERP, PFN2, PHLDA1, PIK3AP1, PIK3IP1, PLAG1, PLAUR, PLCG2, PLCL1, PLEKHA1, PLEKHB1, PLXDC1, PMAIP1, POLQ, PPARG, PPFIBP1, PRDM1, PRG4, PRMT2, PTGER4, PTGS2, PTPN14, RAB11FIP1, RAB27B, RAB31, RAB38, RALGPS2, RASA3, RASA4, RASGRP2, RBKS, RBM47, RCAN2, RDH10, RDX, RESF1, RETREG1, RGS16, RHEBL1, RHOC, RIPOR2, RNASE2, RNASET2, RNF19A, RNF19B, RNPC3, RPL39L, RPSA2, RUNX2, SARAF, SCML4, SDC4, SEC62, SECISBP2, SEMA4A, SEPTIN11, SERINC5, SESN3, SETBP1, SGK3, SH3YL1, SLC18B1, SLC25A37, SLC26A11, SLC26A4, SLC27A2, SLC31A2, SLC37A3, SLC40A1, SLC41A2, SMCHD1, SNX9, SORL1, SPIRE1, SPON1, SPRED2, SPRY1, STRIP2, STX11, SULT1B1, SYNE2, TAS2R3, TAS2R4, TAS2R5, TCEANC, TCF7, TCP11L2, TENT5C, TIGD1, TLCD1, TLCD3A, TLR1, TLR6, TMEM204, TMEM45B, TMEM63A, TMPRSS3, TNF, TNFRSF10B, TNFRSF11A, TNFRSF18, TNFRSF4, TNFRSF9, TNFSF4, TPRG1, TRIB1, TRIP10, TRIP13, TSHZ2, TSKU, TTC12, TTN, UBL3, UCK2, ULBP1, USP6NL, VDR, VNN2, VSIG1, WIPI1, XCL1, XRCC2, ZBED2, ZBTB14, ZBTB20, ZBTB32, ZC3H6, ZDHHC14, ZEB2, ZMAT1, ZNF14, ZNF282, ZNF33A, ZNF383, ZNF566, ZNF649, ZNF681, ZNF706, ZNF721, ZNF83
